Paper: PMC12655896
Source: Rummagene, which extracts columns of genes from supplementary tables. Genes are given as human symbols even where the study used another organism, and not in the table's order.

Column: toxics-13-00929.nxml-Table_4-Gene_Symbol
Genes (12): ABCB1, ARNT, CAT, CYP2A6, CYP3A4, EPO, MC1R, MC3R, MC4R, MC5R, NR1I2, PTGES

Column: toxics-13-00929.nxml-Table_5-Gene_Symbol
Genes (13): APP, CYP1A1, CYP1B1, IDO1, IFNG, IGFBP1, KMO, KYNU, MAPT, PRKN, PRL, PSEN1, SLC2A4

Column: toxics-13-00929.nxml-Table_6-Gene_Symbol
Genes (28): AKT1, BAX, BCL2, CASP1, CASP3, CKM, GSDMD, HAVCR1, HMOX1, IL1B, IL6, KCNH2, LHB, MAPT, MYC, NFE2L2, NLRP3, PPARGC1A, RELA, SLC19A2, SLC19A3, SLC2A2, SQSTM1, STAR, TGFB1, TNF, TNNT2, TXN
